Gene lists read by software from the paper's tables and supplementary files (Rummagene). Names were converted to human gene symbols, whatever the organism studied; row order is not kept.

Genes (8): CAT, DOCK11, FLVCR2, GAA, GLS, GLYAT, SERPINA1, UGT8
Column: cancers-14-04895.nxml--Original_Codon
Caption: the tested E7 mutants and their cancer association and protein expression are shown in **Table 1**  HPV16 E7 variants tested and associated nuclear protein levels of E7CGTGAAAATCATAGTAAGATCAACTTTCCTATGAAACTCTCCCTT

Genes (9): AGT, ATM, CAT, FLVCR2, GAA, MPG, SERPINA1, SFXN1, UGT8
Column: cancers-14-04895.nxml--Mutant_Codon

Paper: PMC9562847
